Paper: PMC11368688 (part 12 of 34)
Source: Rummagene, which extracts columns of genes from supplementary tables. Genes are given as human symbols even where the study used another organism, and not in the table's order.

Column: mmc3.xlsx-RPE_biological_process-Unnamed_807
Genes (39): ANXA3 ANXA6 ATP1B2 ATP6V1B2 BASP1 BUB3 CDC5L CDK5RAP3 COL14A1 CSTA DAD1 DBN1 DNM1L EPS15 GJA1 GNAI1 GOLGA4 GPD1L GSK3A MOG NCAM1 NCSTN NME1 NTM NUP210 OTUB1 PIP PLXND1 RAI14 SERPINF1 SF3B3 SLC23A2 SPINT1 SRP9 SSB STRAP TRIOBP UBXN6 VCL

Column: mmc3.xlsx-RPE_biological_process-Unnamed_808
Genes (38): ANXA1 ARFGEF2 BAX BRD3 CACNA2D1 CFL2 CNTNAP1 DAG1 DCAF1 ENTPD8 ERLIN2 FN1 GJA1 HMGA1 HNRNPU HYOU1 LAMB1 LMAN1 NCCRP1 NUP35 P4HA2 PDHA1 PDXK PRKAR2A PRKCB PSMF1 RIDA RPL31 RRP12 SEC63 SERPINB4 SERPINF1 SLC25A23 SRP54 TCP1 TMED1 UGDH WDR1

Column: mmc3.xlsx-RPE_biological_process-Unnamed_809
Genes (37): C2CD5 CAD CEBPB CPT1A DIPK2A DPYSL3 EXOSC10 FUBP3 GFRA2 HNRNPU HPRT1 HSP90AB1 IWS1 LAMA2 MARK2 MATN2 MTAP MYRIP NDUFB7 POLR2A PPT1 PYCR2 RANBP2 RBM4 RIDA RPL18 RPS16 SCRIB SRSF5 SSRP1 SURF4 SV2A UBA1 VMA12 WARS1 WDR24 YWHAG

Column: mmc3.xlsx-RPE_biological_process-Unnamed_810
Genes (39): ACTA2 ANK2 AP2M1 ASPSCR1 ATP5PB CCT3 FASTKD5 GTF3C4 HDAC2 JAM3 KRAS KRT1 LPCAT1 NCSTN NUCB1 OTUB1 PDCD4 PKM PLD1 PLP1 PSPC1 RAB10 RANBP2 RBM15B RNASEK SARDH SF3B3 SHMT1 SMARCA4 SNAP29 SNX4 SYT17 TCIRG1 TRAPPC1 UAP1L1 UGP2 VPS4A WASL XRN2

Column: mmc3.xlsx-RPE_biological_process-Unnamed_811
Genes (39): ABCA2 ADD1 ALDH6A1 ANK3 APEH ATP13A1 ATP1A3 ATP6AP1 BAX CAPN1 CAPN2 CARS1 CAV1 CKB CMPK1 COL18A1 CREB1 FERMT2 HSPA4 IK KRT1 LPCAT1 LTBP1 MIF NASP NDRG1 NUDT16L1 NUP88 PHC2 PLOD3 PRODH RAP2B SET SF1 SRI THY1 TUBB3 UBE2M YWHAG

Column: mmc3.xlsx-RPE_biological_process-Unnamed_812
Genes (39): ANKFY1 ARID1A CAMK2D CCAR1 CTNNB1 CTSV DCLK1 DDAH1 DHCR7 DNASE1L1 DSC2 ERH FRZB FXR1 GNAI1 GTF3C5 MAD2L1 MSI1 NCSTN PPIB PPP1R9A PSIP1 RAB33B RPL31 RPTOR SCARB2 SF3A1 SPON2 SPTAN1 SUPT6H TAGLN TARS1 TCOF1 TMED10 TOP2B TRIM28 UCHL1 XPO7 YKT6

Column: mmc3.xlsx-RPE_biological_process-Unnamed_813
Genes (39): AHNAK ANXA3 ANXA5 APP BST2 DPYSL3 DUT FLNA GMFB GPRC5B GRWD1 GTF3C4 H1-0 HAAO HNRNPC INSR KRAS LIMS1 LLGL1 NAT10 NFIC NUDT16L1 PIK3C2A POGLUT1 PRMT5 RBM17 RBM4 RPL7 SEC22B SNRPD3 SPTBN2 SUPT4H1 TBCD TBL1XR1 THY1 U2AF2 VPS26B YWHAB ZCCHC3

Column: mmc3.xlsx-RPE_biological_process-Unnamed_814
Genes (39): ABCA2 ABCE1 ACTL6A ACTN4 ACTR1A ATP6AP2 BASP1 CAB39 CAPN2 CCT3 CFL1 CRK DNM1L EEF2 EXOSC2 GANAB GPX1 GSTM3 HNRNPLL IMPDH2 MAPK1 NDUFS5 NUP205 PCYOX1 PFKP PFN1 PRPF6 PTMA QDPR RBM39 RPL26 RPTOR SDHA SERPINB6 SORBS2 SRP9 SRSF5 TPM1 UCHL1

Column: mmc3.xlsx-RPE_biological_process-Unnamed_815
Genes (39): ABI2 ANGPTL4 APP CCDC47 CREB1 CRMP1 CTNNB1 DIPK2A EFTUD2 ELN EPPK1 FBLN5 FUS GMPR2 GNAQ GYG1 IGF2BP3 KRT8 LAMA5 MACROH2A2 MAP1B MMP14 NUP160 NUP35 PDLIM7 PDXP PHC2 PLXNB2 POLDIP3 POLR1C RBM47 RPL27 SERPINH1 SLC30A7 STX8 TIMP3 TJP1 U2AF2 ZFR

Column: mmc3.xlsx-RPE_biological_process-Unnamed_816
Genes (38): ABCB6 ABCB7 ABCD3 ARID1A ARID1B ASH2L ASS1 CCT8 CELF1 CPSF6 CTSC DSC1 FASTKD4 GNPDA2 GSPT1 HSPB8 KIRREL1 KRT17 LONP2 MAD2L1 MAP2K4 MYH9 NPM1 NUP62 PCNA PLPP6 PLS3 PRDX2 PRKCB RBM15B RPL13 SLC35F6 SNRPA1 SRSF5 STRAP STXBP1 TACC1 TARS1

Column: mmc3.xlsx-RPE_biological_process-Unnamed_817
Genes (36): ACO1 AGRN ANXA2 CDK5RAP3 CRELD1 DCAF1 DNAJC3 EDIL3 EXOSC6 FABP5 GOLGA4 GTF2I HDAC1 KRT16 LAMB2 LGALS3 MMP14 MSI1 NIPBL NUP205 POGLUT1 PRPF19 PRPF8 PRPS1 PTPN11 RFC1 SCAF4 SMARCC2 SRSF1 ST13 STMN1 TACC1 TMED5 VDAC1 XRCC6 YWHAG

Column: mmc3.xlsx-RPE_biological_process-Unnamed_818
Genes (36): ABCB8 APPL1 CLCN2 DAB2IP EIF2B1 FNDC3A GBP1 GFUS GJA1 GLYR1 GNAQ GPX4 HCFC1 IGF1R IGF2R ITM2C LTBP3 NDUFS4 NID2 NUP210 NUP214 PARP4 PODN PPCS PPT1 PRNP PRPF8 RAB18 RAB33B RDH5 RNPEP RPL27 SART3 SCRN1 SRC SUMF2

Column: mmc3.xlsx-RPE_biological_process-Unnamed_819
Genes (37): ASPH ASPSCR1 ATP6V1H CAMSAP3 CAND1 CCT8 CPT1A CSTF2 CTBP1 DCAF1 DNAJC3 EFR3A EHD1 HCFC1 HMGA1 HNRNPU IGFBP7 ITM2C KRT85 MAGI2 MFGE8 NCCRP1 NUP107 PEF1 PGAM1 PSMC5 RPA1 RPL26 SCRIB SEC61A2 SMARCA4 SMARCE1 SULF1 SUPT16H TCERG1 TMED10 TP53BP1

Column: mmc3.xlsx-RPE_biological_process-Unnamed_820
Genes (37): ANK2 ATP6V1D BANF1 CASP14 CLTC CPSF2 CRKL DAG1 DBNL DDAH1 DDX42 FASTKD5 FECH GAPDH HNRNPF IK INSR IQGAP1 LAMC1 MAP1B MYO1C MYO1D NUP43 NUP93 OC90 PGM1 PIP POLR2E REEP3 RIDA SCAF4 SDCBP SF3A3 SMARCE1 STT3B TCIRG1 U2AF2

Column: mmc3.xlsx-RPE_biological_process-Unnamed_821
Genes (38): ABI2 AK1 ANXA6 ARHGDIA CCAR2 CCT2 COL12A1 COX5B CSTB CYP1B1 DCLK2 EIF5 EMILIN1 FXR1 GNAS HNRNPA2B1 HYOU1 NAPRT NDUFA8 NPM1 P2RX4 PDPR PLXNB3 PPM1G PPP2R1A PPT1 PSMC5 PTK7 RAB35 RNMT RPA1 RPL13 RPL27 SRI THBS1 THY1 TOP2B VPS4A

Column: mmc3.xlsx-RPE_biological_process-Unnamed_822
Genes (38): ACSF2 ADH5 ADPRS AP1B1 APEX1 APPL1 BAX BNC2 CCAR2 CRK CTSV DAGLB EIF4A3 EIF4H FBN1 FN1 GALK1 GLUL HNRNPM IGF2BP3 LRPPRC MAN2B1 MATN2 NASP NCBP3 NFIC PPA2 PPP1R9B RBM14 RCC1 SNX12 SRSF9 TFRC THRAP3 TM9SF3 TWF2 UCHL1 ZMYND8

Column: mmc3.xlsx-RPE_biological_process-Unnamed_823
Genes (37): ABR ACTL6A AP2B1 BDH2 CAP2 CBX8 CNTN1 CTBP1 CTBP2 CTNNB1 CTSZ CXADR DCLK1 EEF2 EHD1 FBN1 FLNB HK1 HNRNPA2B1 HNRNPH3 HSP90AB1 LIPG LSM4 MSN PPA1 PPP1CA RAB14 RAD23B RPL4 SERPINB9 SYT17 TMOD1 TRA2A TSPAN14 TUBA1A VPS4A ZFPL1

Column: mmc3.xlsx-RPE_biological_process-Unnamed_824
Genes (38): APEH APP ATP2B2 C4A CDC50A CLTB COL18A1 CSNK1G2 CSPG4 CSTB DAB2IP DES DNM1L DPP7 FABP5 FN1 H1-0 HSD17B4 NASP NCAM1 NCSTN PACSIN1 PEBP1 PGK1 POLDIP3 PSIP1 RAC3 RBM14 RPL6 SAE1 SFRP5 SMCHD1 SRSF7 STAG2 SUPT5H SYNE2 TSN UBXN6

Column: mmc3.xlsx-RPE_biological_process-Unnamed_825
Genes (38): ABCD1 ACO1 ACTL6A AGPAT2 ALYREF ATP6V1G1 BAX CAPN2 CTBP2 CUL1 DCLK1 EMG1 EXOSC8 FASN GLO1 GMFB GPI GSPT1 HNRNPD HYOU1 IL33 KRAS KRT8 MAD2L1 NRP2 NUP133 NUP155 PPP1CA PSMB6 PTMA RAB6B RAD21 SERPINB6 SLC25A23 SMARCC2 SULF1 TNFRSF14 WARS1

Column: mmc3.xlsx-RPE_biological_process-Unnamed_826
Genes (38): ABCE1 CA2 COL18A1 CPSF1 CPSF7 DDX41 DPYSL2 EIF4A2 EXOSC6 GPX1 GSPT1 HNRNPD HNRNPUL1 IGF1R MAPRE3 MYBBP1A MYH10 MYRIP NAT10 NDUFV2 NUP35 PDLIM7 PMPCA POLR2A PPP2CB PRDM16 PRKDC RAB33A ROMO1 SOSTDC1 SUGP2 THBS1 TPM1 TWF1 UBE2K WDFY2 WDR24 YARS1

Column: mmc3.xlsx-RPE_biological_process-Unnamed_827
Genes (38): ADAM10 AKR1B1 ALDH6A1 ASRGL1 BANF1 BGN BSCL2 CEBPB CFL2 DLG3 DSC1 EPS15 FABP5 GFUS HNRNPAB HNRNPH1 IWS1 KDM3B KHDRBS1 LAMC1 MFGE8 NR2C2 NUP58 PAF1 PALLD PRKDC PSMA6 REEP6 RFC5 RPL21 SARS2 SCAI SF3B4 TBCD TRAPPC1 WASHC4 XRCC5 ZFPL1

Column: mmc3.xlsx-RPE_biological_process-Unnamed_828
Genes (36): ALCAM ARL3 CAB39 CCT3 CRKL DDX46 DYNC1LI2 GNAQ GPS1 HMGA1 HMGCL HNRNPC HNRNPDL HPRT1 HSPA4 HVCN1 IQGAP1 KHDRBS1 MTOR NCSTN NDUFS7 NOG PSMC5 RAI14 S100A11 SF3A2 SMCHD1 SNRNP70 SRSF3 SURF4 TNFRSF14 TSFM UBE2L3 VPS13C WDR5 YWHAQ

Column: mmc3.xlsx-RPE_biological_process-Unnamed_829
Genes (37): ADD3 APPL1 ARHGDIA ASRGL1 CACNA2D1 CAPN2 CCT2 CEND1 CKB ELN EXOSC2 IPO5 LAMC1 LYZ MACF1 MAD2L1 MRPS9 NAGK NUMB NUP93 PAK2 PDS5B PPM1A RFC1 RFC4 RHOB RING1 RPL6 SGTA SPON2 SRSF4 THRAP3 TMED10 TRA2B WDR1 WDR77 YWHAG

Column: mmc3.xlsx-RPE_biological_process-Unnamed_830
Genes (36): ABCE1 AP2A1 ATP6V1C2 CAB39 CD46 DCTN1 EIF4A3 FN1 FOXK1 GFRA2 HNRNPA3 HNRNPF IGF2BP3 ILF3 INSR LIPG MFN2 MRAS MTHFD1L NUDT21 NUP35 PPIB PTBP1 RAB33B RPL37A RPL4 SETD3 SMPDL3B SPTAN1 SRP54 TAP2 TBCB THOC1 TOLLIP TP53BP1 ZCCHC3

Column: mmc3.xlsx-RPE_biological_process-Unnamed_831
Genes (37): CERS1 CLU COX5B CTBP2 CTNND2 FASTKD4 GCN1 GPAA1 GPRC5B GSK3A HDAC2 IGF2BP2 IGF2R ITGA7 IWS1 KPNB1 KRT7 MRTO4 NAPRT NDUFS4 NME1-NME2 NOS1AP NUP133 OGDHL PAK2 PAWR POLR2E PRDM16 RALB SCRIB SRP9 TBL1XR1 TTR U2SURP USP14 XRCC6 YWHAB

Column: mmc3.xlsx-RPE_biological_process-Unnamed_832
Genes (36): AARS1 AASS ACSF2 ARFGAP1 CAPN1 CCT3 CELSR2 CLU CRK DCD ELMO2 EXOSC4 H1-5 IGF2BP3 LAMB1 LNPK MACROH2A2 MAN2A1 NDUFB3 NOG PADI2 PARK7 PARP1 PPP1R9B PRPF4 PSME1 PTPRF RPL13 SCRIB SFPQ SRSF1 STX8 TCERG1 UBXN6 VEZF1 WARS1

Column: mmc3.xlsx-RPE_biological_process-Unnamed_833
Genes (35): AMFR ANK2 CROCC DSG2 EXOSC4 FOXK1 FXR1 G6PD GCN1 GLUL GPX1 GTF3C1 HK1 HMGCL IARS2 MAD2L1 NDUFA7 NPM1 NUP98 OPCML P2RX4 PFN2 POLR2A PRKCB PTPRM RAB5A RHOB SRSF1 STXBP1 SUCLG2 TAGLN TOLLIP TSN UGGT1 VAC14

Column: mmc3.xlsx-RPE_biological_process-Unnamed_834
Genes (34): ABCE1 ANXA1 CCNA2 CRAT DAB2IP DDB1 EEF2 EXOSC8 FOLR1 GFPT1 GMFB HNRNPA0 HNRNPR IGF2R LNPK MAP2K4 NENF NUDT5 PALS1 PDGFRB PEF1 PRDX2 RBM10 RFLNB RPL6 SHANK2 SORBS3 SPTBN2 SRRT TFRC TRA2A VMA12 WASL YWHAG

Column: mmc3.xlsx-RPE_biological_process-Unnamed_835
Genes (35): AARS1 ABHD14B AP2M1 CAVIN1 CFL1 CLU DDB1 DVL3 EPHB3 ERLIN1 FARP1 GPI H1-10 HACD3 INSR IQGAP2 MAP4 MMP14 NCBP1 NDUFS4 PLOD3 PTGES3 RAB33B RABL3 RAD21 RAD23B RHBDD1 SDCBP SF1 SLC30A1 SLC35B2 SRSF3 SULF1 TARDBP TES

Column: mmc3.xlsx-RPE_biological_process-Unnamed_836
Genes (34): AFDN ALDH1A3 ASPSCR1 BAX CISD2 CNP CUX1 DCLK2 EGFR GPX1 H1-5 KRT17 MRTO4 NR2C2 NUCKS1 PDCD6IP PDGFRB POLR2G PPP1R9B RBM25 SERPINH1 SFPQ SRSF10 SRSF4 TCERG1 TFG THBS1 TLN1 TPM1 TPM2 UBE2N USP9X WDFY2 YKT6

Column: mmc3.xlsx-RPE_biological_process-Unnamed_837
Genes (35): ADAM10 ATP6AP2 BIN1 BSG CAT CCNA2 CCT2 CCT6A CELF1 DDAH2 EHD1 GFPT1 GPD2 HINT1 HNRNPDL LMOD1 LOXL1 LTBP3 MBD3 MSN NPM1 NUP98 PC PTP4A3 RAB14 RFC5 STIP1 SUPT4H1 TFAM TMED2 U2AF2 USP9X WDR24 XRCC5 ZC3HC1

Column: mmc3.xlsx-RPE_biological_process-Unnamed_838
Genes (36): ACO1 ATP2B2 BAIAP2 BIN1 CDK5RAP3 CLTA CLTC CSRP1 DAGLB DDX46 ELOB FKBP7 HNRNPK HSD17B4 LIG3 MTA1 MYRIP NCSTN NDUFS6 NEXN NME1-NME2 NONO PFN1 PLXND1 PREB RAD23B RBM26 ROMO1 RPL13 RTCA TGFB1I1 THOP1 TMED2 TSC22D4 WDR5 XRCC6

Column: mmc3.xlsx-RPE_biological_process-Unnamed_839
Genes (35): ALDOA ALYREF AP2A1 ATAD3A ATP6V1H CAPN2 CCDC47 CDC73 CPNE1 CPSF1 DHX16 DLG3 DPYSL2 EGFR ERLIN2 FASN FNDC3A GLUL GMFB INSR LRPPRC MLYCD MYEF2 MYLK NRF1 NUDT21 PARVA PPIG SCPEP1 SEC61A1 SERPINA1 SHMT2 TRA2A TRA2B USP9X

Column: mmc3.xlsx-RPE_biological_process-Unnamed_840
Genes (34): ARL3 BIN1 CAND1 CTSC DDX41 DHX9 EEF2 FABP5 FRZB GLUD1 GOLGA2 GPRC5B HCFC1 HMGCL HSP90AA1 MYO1C NAE1 NCAM1 NRP2 PCNA PLIN2 PLXND1 PSAT1 QPRT RAB38 RBM42 RPL37A SHMT1 SLC12A2 SOSTDC1 TSPAN8 TWF2 WBP11 ZC3HC1

Column: mmc3.xlsx-RPE_biological_process-Unnamed_841
Genes (34): ABR AGRN ATP1B1 CBX3 CLPTM1 CLTB CRK CYC1 DAG1 EIF2B1 EXOSC10 GLUD1 GNAO1 IQSEC1 KIRREL1 KRT2 LIN7C LYZ MYH10 NUP35 P2RX4 PICALM PLRG1 PRDX1 PRKCB PRPF19 RAD21 RAP2B SNRPC SULT1A1 TAP2 TCP1 U2SURP WTAP

Column: mmc3.xlsx-RPE_biological_process-Unnamed_842
Genes (35): ACO1 CCN2 COL4A2 CPNE1 CSRP2 DBNL DDX39B DSP FUBP3 GCN1 HINT1 HIP1 HSD17B12 IGFBP7 LIPG MAP2K2 NCBP1 NME1 PARK7 PDCD4 PDLIM5 PEBP1 PLXNB3 PPIH PRDX1 RAP2A RPL30 SART3 SRM SUPT6H TAGLN3 TFRC WDFY2 WDR5 XRCC6

Column: mmc3.xlsx-RPE_biological_process-Unnamed_843
Genes (32): CSPG4 CTSV DPYSL2 EDC4 F11R GPM6A HPRT1 JUP MAPK3 MATR3 MSN MTA2 NDUFB6 NUP107 NUP133 NXN PADI2 PDHB PPP2R5D PRDX2 PRMT5 RAC3 RPS8 SHMT1 SRRT STT3B SUCLG2 TCP1 TFRC UBE2V2 VASP XRN2

Column: mmc3.xlsx-RPE_biological_process-Unnamed_844
Genes (34): ABCA7 ABI2 ADAR ANK3 AP2A1 BANF1 BASP1 CCT2 CROCC DDB1 DDX17 DSTN FASN GLS HNRNPD KRR1 KRT6A LIMS1 MAP4 MTOR MYLK NMNAT1 NUDT5 PC PDCD4 PLP1 PSMA6 RAP2B RPL13 RPL37A RTN4 SARNP UBE2K UBR5

Column: mmc3.xlsx-RPE_biological_process-Unnamed_845
Genes (35): ABHD14B ADH5 BRD4 CAPZA1 CNTN1 CUX1 DIPK2A DSC2 EFEMP1 GAPDH GDPD5 GLRX3 GLUL GPM6A HLA-C KRT9 MACF1 NAE1 NRP2 NSFL1C PCSK6 POLR2G PRKCB PRKDC PSMA6 PSMC5 PSMF1 RAP2B RHOBTB3 RNH1 SF1 SMU1 SUPT6H TSC22D4 VPS13C

Column: mmc3.xlsx-RPE_biological_process-Unnamed_846
Genes (35): ANXA5 ARID1A ARL2 CCT5 CEBPB DCPS DCTN1 DEK DNM1L EEF2 GATAD2A IPO5 MAN2A1 MTDH MYH10 NAP1L4 NR2C2 NUDT21 NUP93 PFAS PRMT5 PTK7 PUF60 QDPR RAB35 S100A13 SGCD SRSF10 SUPT6H TCOF1 TM9SF2 TMED10 TYR XRCC6 ZNF207

Column: mmc3.xlsx-RPE_biological_process-Unnamed_847
Genes (33): AKAP8L ANK3 BASP1 CAV1 CDH3 CELF1 CMBL COL4A2 CRMP1 GPRC5B KRT8 MMP14 MT-ND4 NDUFS3 NUP214 PACSIN1 PARK7 PCBP1 PDS5A PDS5B PKM PPP1R10 PRKCD RPL4 RRBP1 S100A7 SBDS SRSF9 TFAM THOC1 TJP1 UBE2Z YWHAQ

Column: mmc3.xlsx-RPE_biological_process-Unnamed_848
Genes (34): ACOT7 ARID1A CAMK2D CAP2 CAPG CRK CTBP2 CTNNBL1 DIPK2A ENO2 EXOSC10 GFM1 GTF3C2 HSD17B4 INSR LONP1 MTOR NDUFS4 NFIX NIPBL PAK2 PIN1 PPP3CB RFC1 RPLP2 S100A9 SEMA3B SLC2A13 SLC7A5 SRR TWF1 USP14 YWHAE YWHAG

Column: mmc3.xlsx-RPE_biological_process-Unnamed_849
Genes (34): ACSL4 ALDH5A1 ALDH6A1 ALYREF ARFGAP1 ARID1A ASH2L ASPSCR1 CDC50A CDH3 CLSTN1 CTR9 CUL3 FLG FSCN1 GBA2 GCN1 GJA1 HCFC1 HINT1 ITM2C LSS MAP1B PALS1 PITPNB POR PTPRF QKI SRCIN1 TGFB1I1 TJP1 TOP1 TUBA4A ZC3H11A

Column: mmc3.xlsx-RPE_biological_process-Unnamed_850
Genes (33): AARS1 APRT CD47 CSTA DDX41 FTL GPC1 HNRNPC HNRNPU HSPB8 KRT18 KRT19 LLGL1 MTOR MTREX NPM1 PDGFRB PDK2 PPL PSMC5 PTPN11 RNASE1 RPTOR SIN3A SLC25A23 SMARCE1 SRP9 TACC1 TARS2 TFRC TOLLIP YWHAH ZCCHC8

Column: mmc3.xlsx-RPE_biological_process-Unnamed_851
Genes (33): ASH2L ATP6AP2 CHCHD2 CHERP CKAP4 CLU CRAT DAGLB FAF2 GLYR1 IMPDH2 KHSRP LPCAT1 MT-ND1 MYLK MYO1D NID1 NUMB NUP155 NUP93 PARP1 PDGFRB PLRG1 PMPCB PPM1B PRDX2 PRKCB PSMD3 PTN SPCS3 SV2A U2AF2 XRCC5

Column: mmc3.xlsx-RPE_biological_process-Unnamed_852
Genes (32): APRT ATP6V0A1 CAST CEBPB CLU COL1A2 DCTN1 DDB1 DDT DVL3 GATAD2A GLUL GPS1 HACD3 HNRNPA1 HTATSF1 ITM2C KRT2 LIG3 LTBP2 MAPRE3 NIPBL PEX11B PIAS1 PPP2R1A PTPN11 RPL30 SLC16A8 SRP54 TGFB2 THY1 YWHAE

Column: mmc3.xlsx-RPE_biological_process-Unnamed_853
Genes (33): ATP6AP2 BAIAP2 CELF2 CUL3 DKC1 EEF2 FBN1 GPD1L ITGA7 LOXL1 MT-ND4 NENF NRP2 NUP54 PCBP1 PCNA POLR2G PRDX6 PRPS2 PTN RAD21 REEP6 RFC4 RPL4 SLC25A22 SMARCE1 SNAP23 TLN1 TRAM1 UBE2V2 UCHL1 UTRN YWHAZ

Column: mmc3.xlsx-RPE_biological_process-Unnamed_854
Genes (34): ACOT9 ADNP ALKBH5 ATP1B2 CACYBP COL4A2 CSTA CTR9 DYNLL1 FAF2 GFRA2 GJA1 GSTO1 JAM3 MMP14 NDUFS7 NUP160 NUP98 OTUB1 PALM PDLIM3 PPP2R1A RBM14 RPLP2 SCARB2 SF3B3 SLC30A1 SPINT1 SRSF7 TMED10 TMED2 UBR5 USP9X VEZF1

Column: mmc3.xlsx-RPE_biological_process-Unnamed_855
Genes (33): ABCC1 ANXA3 ATP6AP1 BAIAP2 BIN1 BRD3 CNTNAP1 COTL1 CSPG4 CXADR DDR2 DDX39B EIF4A2 GPRC5B HBA1 HNRNPM HNRNPU KRT17 KRT19 LMAN1 LMOD1 LONP1 NUP43 PDS5A PTGFRN PTPRM RBM25 RNH1 RRP12 SLC23A2 SPINT1 UBR5 WDR77

Column: mmc3.xlsx-RPE_biological_process-Unnamed_856
Genes (34): AGRN APP CAD CCN2 CD47 CDC73 CRK EIF3B FBN1 FLNA HCFC1 HDAC2 HLA-A INSR KRT5 KRT77 MFN2 MLYCD MYEF2 MYO1D NRF1 PAICS PDHA1 PLD1 PUF60 RANBP2 RPL18 SCPEP1 SHANK2 SMCHD1 USP39 USP9X VDAC1 YWHAG

Column: mmc3.xlsx-RPE_biological_process-Unnamed_857
Genes (34): ADSS2 ASPSCR1 BIN1 CA2 CAPN1 CELF1 CUL1 DDX3X ELOB EPB41L3 GCN1 HINT1 IPO7 KRT1 LASP1 LPCAT1 MTAP MYH14 PICALM PLXND1 PRKAR2A PRKDC RAB10 RNASEK RPS8 SART1 SERPINB4 SLC12A2 SLC30A7 SRSF7 TPR TTR UBE2Z UFC1

Column: mmc3.xlsx-RPE_biological_process-Unnamed_858
Genes (34): ADD1 AKR1B1 ALDH6A1 AP1G1 CLCN2 CPNE1 CYC1 DDAH1 DPYSL3 DSP ENO2 FASN FASTKD5 GOT1 GUK1 IGSF8 ILK KDM1A KRT6B NDUFB3 NIBAN1 NUDT16L1 NUP62 PFAS PPM1A PPP1CA PSMC5 PSPC1 RAB2A SLC27A6 SPTBN2 TOP1 UBXN6 WDR33

Column: mmc3.xlsx-RPE_biological_process-Unnamed_859
Genes (34): ABCA2 BAG2 CARS1 CFL1 CNN1 CPNE1 CPT1A DDX17 DHX9 EIF4A2 ERH FARP1 GYS1 HYDIN MAP2K2 MRAS MTOR NUP93 PARP1 PAWR PFN2 PRELP PTPRK RAB2A RHOBTB3 RPTOR SCARB2 SLC25A23 SNU13 SRP9 SRSF7 THY1 TSFM ZC3H11A

Column: mmc3.xlsx-RPE_biological_process-Unnamed_860
Genes (34): ABCA2 ACTN4 AMFR ANXA3 APP CACYBP CCAR2 CRYAB CSE1L CTNNB1 FOLR1 GDI2 HNRNPC KDM3B MAGT1 MAPK3 NES NOG PAK2 PPP1R9B PRDX2 PRKCB PSIP1 PSMA7 SMU1 SORBS3 SRRM1 SUPT6H TCIRG1 TCP1 TFIP11 TGFB2 U2AF2 ZCCHC8

Column: mmc3.xlsx-RPE_biological_process-Unnamed_861
Genes (34): ABCA7 ALDH5A1 AP2A2 CA2 CEBPB CEND1 CHERP CNP CTBP1 CTNNB1 DDB1 DEK DUT EHD1 EIF4G2 ELAVL1 GLS GNAS H1-0 MAPK3 MOSPD2 NAXE NDUFA10 PRMT5 RBM14 RPL13 SDHA SLC30A1 SMC3 SMCHD1 SRI SRSF5 TARDBP TIPRL

Column: mmc3.xlsx-RPE_biological_process-Unnamed_862
Genes (33): ABCA7 ADAR AKAP8L AKR1B1 ARID1B ATXN10 BASP1 BLVRA CCN2 CDC73 CLTC CTBP2 DBN1 DDX18 EEF2 EIF4H FOXK1 GMPR2 HTATSF1 ILF2 PCBP1 PFKP PLPP3 POLR2G PPM1A PSIP1 RAP2B SERPINH1 SRPRA SYNPO TFG TOLLIP ZFR

Column: mmc3.xlsx-RPE_biological_process-Unnamed_863
Genes (33): ABCB6 ACTN1 ALDH3A2 ATP8A1 BAX BRD3 BRD4 CAT CCT8 CELF2 CNN2 CRAT CSPG4 CTR9 F11R FBLN5 HNRNPH3 HSP90AB1 LAMA5 LTBP3 MMP14 PGAM5 PRPF40A PTK2B RBM10 RBM15B RBM47 S100A6 SETD3 SUPT6H TMED9 TPR UGDH

Column: mmc3.xlsx-RPE_biological_process-Unnamed_864
Genes (35): ANXA2 CAPZA1 CCAR1 CDK5RAP3 CLTA CLU CPSF7 DCPS DHX9 DIPK2A EPS15 FKBP4 GALNT2 GTF2I H1-10 HDGF HNRNPD KRT17 MAT2A NCAM1 NCSTN NFIX NUP58 OTUB1 PAWR PKM RAB11FIP1 RFC1 S100A7 SSB TRIM28 VDAC1 YWHAG ZDHHC5 ZNF207

Column: mmc3.xlsx-RPE_biological_process-Unnamed_865
Genes (35): ACO1 APPL1 ARID1A ASPSCR1 CACYBP CAPN2 CPPED1 EXOSC2 FKBP9 FUCA2 GPX4 GRWD1 H1-5 HSPA2 IQSEC1 MBP NOG PARP1 PARP4 PDS5A PFKM PIK3C2A PKM POGLUT3 PRKAR2A PRKDC PRPF8 PTPRK RPL31 RRP12 S100A9 SEC61A1 SPCS2 SYNGR1 SYP

Column: mmc3.xlsx-RPE_biological_process-Unnamed_866
Genes (35): ANXA2 ATP2B3 CAND1 CCN2 CLCN2 ELMO2 FLG FOXK1 FRZB HCFC1 HSP90AA1 IARS2 INSR KHDRBS1 KHSRP MAGI2 NES NUDT16L1 NUP98 PDLIM4 PDLIM5 PITPNB PRKCD QPCTL RAB11FIP1 RAB38 RBM4 RPL18 RPL26 SET SFRP5 SNRNP40 TP53BP1 TUBB3 YWHAQ

Column: mmc3.xlsx-RPE_biological_process-Unnamed_867
Genes (35): ARID1A CD46 CRKL CTBP1 DAG1 DCLK2 DDT DDX42 F11R FECH FUS GTF3C3 HIP1 HTRA1 LLGL1 MAGI2 PBXIP1 PGM2 POGLUT1 PPP5C PRPF6 PSMC5 RBM10 RFLNB RNASEK RPTOR SIN3A SNRPC SPCS2 SPTAN1 SRRT TCIRG1 TGFB2 UAP1L1 UBE2N

Column: mmc3.xlsx-RPE_biological_process-Unnamed_868
Genes (34): ADAR ALDH6A1 ANXA6 B4GALT7 CAMK2A CD9 CREB1 CRKL DAAM1 FIP1L1 GPC1 H1-10 HDGF IGFBP7 IMPDH2 LLGL1 MTA1 NUCKS1 NUP210 NUP93 PAK2 PIP PLP1 RAP2A RNMT RPL27 SCD5 SEC63 SRI SUDS3 TIMP3 TWF2 U2AF2 YWHAB

Column: mmc3.xlsx-RPE_biological_process-Unnamed_869
Genes (35): ABI2 ABR ALDOA ANXA7 CBX3 CCAR2 CPSF6 DBN1 DCN EEF2 ERH FN1 GALK1 GATAD2B GSTP1 H1-5 IMPDH2 KRT18 NCBP3 NME1 NUP153 PCMT1 PCSK6 PIK3C2A PTPRK RPA1 RTN4IP1 SLC16A8 TARS1 THRAP3 TOLLIP TUBB4A USP9X VASP YWHAE

Column: mmc3.xlsx-RPE_biological_process-Unnamed_870
Genes (35): ACSS1 ALKBH5 BAX BDH2 BUB3 CDC73 CHCHD2 CRMP1 CUL3 DSTN FKBP4 HINT1 HNRNPA2B1 HNRNPC LRRN1 LSM4 MATN2 MMP14 NME1 NR2C2 OTUB1 PMVK PTP4A3 RBM17 RCN1 RHBDD1 RPL4 SFRP5 SLC25A22 STXBP1 TMPO UFL1 WARS1 YWHAE ZFYVE16

Column: mmc3.xlsx-RPE_biological_process-Unnamed_871
Genes (36): ADAR AFDN CLU CSTA CTSV CUL3 CYC1 EDIL3 FN1 FUCA2 HNRNPLL HTRA1 KRT17 KRT9 MTA1 NIBAN2 NXN PACSIN1 PHGDH RAC3 RBM12B RBM14 RFC2 RPLP2 SARNP SMARCC2 SRSF5 SUPT5H SYT17 TACC1 TIMP3 TPR TSN VPS4A WDR24 YWHAZ

Column: mmc3.xlsx-RPE_biological_process-Unnamed_872
Genes (36): ACO1 AGA ARL2 COL18A1 CRELD1 CTBP2 DHX9 EFTUD2 EMG1 EXOSC4 EXOSC8 FASN FKBP10 GMPR2 HBA1 HDAC1 IGF1R MYH11 NASP NCSTN NDUFS4 PLOD1 RALA RBBP5 RNF170 S100A13 SARNP SEC62 SEH1L SEMA3B SHMT2 SMARCC2 UFL1 WARS1 WNT2B XRCC5

Column: mmc3.xlsx-RPE_biological_process-Unnamed_873
Genes (36): AGA ATP5PB CAPN2 CNTNAP1 CPNE1 CSPG4 DCLK1 DDR2 DDX3X DHCR7 DKC1 DLD DYNLL1 HCFC1 HNRNPUL1 HSP90AA1 IGF1R IQGAP1 ITGA3 ITM2C MAP1B MYO1D NUP98 PGM5 PSMF1 RBM15B RPL18 RTN4 S100A7 SBDS SOSTDC1 SRC SRCIN1 STRAP SUGP2 TNFRSF14

Column: mmc3.xlsx-RPE_biological_process-Unnamed_874
Genes (34): ATP6V1G1 CBX3 CCN2 DCAF1 DVL3 FRZB GDPD5 GLS GSTO1 GTF2I HNRNPD HNRNPH1 LASP1 NPC1 NPM1 NUP37 PI4KA PIN1 PPP5C PSMC5 PSMD3 PSMD5 RBM15 RLBP1 S100A9 SARS2 SERPINA3 SIRPA SMARCE1 STX8 TBCD TMEM106B TUBB XRCC5

Column: mmc3.xlsx-RPE_biological_process-Unnamed_875
Genes (35): ATP6V0A1 CAD CAV1 CPM DAGLB DLG3 EIF4A3 FLNA GNB2 GPS1 HEBP1 HIP1 KDM1A KRAS MFGE8 MYO1D NANS NME1-NME2 NUP93 PAFAH1B1 POGLUT1 PPT1 PRKDC PRPF8 PSMF1 PTBP1 RBM15 S100A10 SHMT1 SNRNP70 SORBS2 TUBA4A UBE2N UFC1 WDR33

Column: mmc3.xlsx-RPE_biological_process-Unnamed_876
Genes (35): ACSL4 ADD1 BAIAP2 CAD CBX8 CCAR2 CCT3 CHD4 CLIC4 COL11A1 COL12A1 DCN DEK FABP5 FLNA IQGAP1 KHDRBS1 MTDH NAGK NCOR2 NXN PDLIM7 PICALM PRKCB PRMT5 PRPH PTPRK RFC4 RPL26 SMARCA4 SRSF7 TECR TIAL1 TWF1 YWHAH

Column: mmc3.xlsx-RPE_biological_process-Unnamed_877
Genes (35): ABI2 AKAP12 AP1G1 ATAD1 CD46 CEBPB COL1A2 DDX42 DYNC1LI2 ERMN FBN1 GBP1 HNRNPA3 HNRNPR IK ISCA2 MTHFD1L NPC1 NSDHL NUP54 PLS3 PMPCB RAB10 RBM14 RPL7 S100A9 SAE1 SARNP SF3A1 SFPQ SRRM1 UFL1 UGDH USP9X VAMP3

Column: mmc3.xlsx-RPE_biological_process-Unnamed_878
Genes (35): ADD1 AKAP8L ALCAM AP2A2 ARHGDIA BAG2 BIN1 CAV1 CTBP2 ELAVL1 EPHB2 FLG FOLR1 FXR1 GNAS GOLGA4 GYG1 LAMC1 MAD2L1 ME1 NME1-NME2 NUP88 PIAS1 PKM POLR2E PPP1CA PSMB6 PSMF1 RAD21 RFC2 RPL27 SNRPD3 TCIRG1 TOP2B TSFM

Column: mmc3.xlsx-RPE_biological_process-Unnamed_879
Genes (35): AASS CAMK2D CSPG4 EDIL3 EIF4A3 EIF4H ERGIC1 FARSA GALK1 GSTO1 IGF2R LHPP MAPK1 MDK MFAP2 MRPS9 MTDH NFIC OSTF1 PAK2 PLXND1 PPP1R9B PRDM16 PSMA7 PTK2B PTPRM RAD23B SLC2A3 SMARCA1 SMCHD1 SNAP23 SRPRA TMEM175 TMEM65 YWHAG

Column: mmc3.xlsx-RPE_biological_process-Unnamed_880
Genes (35): ACSL4 ACTL6A ATP1B2 ATP6AP1 BUB3 CAMK2A CAV1 CELSR2 COL14A1 CPNE1 CROCC CUL1 DHCR24 G6PD GMFB H1-5 HNRNPD HNRNPH3 JUP KRT14 LSM4 LTBP1 NDUFS4 NPEPPS NUP54 PLPP3 POLR2A PRDM16 RAB33B RPL26 SCRIB SLC25A1 SRSF1 TOLLIP TUBB4B

Column: mmc3.xlsx-RPE_biological_process-Unnamed_881
Genes (34): ANK2 CAMK2D CCAR1 CDK11B CELSR2 CFL2 CLIC1 CLU CTNND2 DAAM2 DHCR24 FOLR1 HNRNPA1 HNRNPAB HSP90AB1 IMPDH2 LMAN1 NDUFB4 NDUFV2 NIT2 PDXP POLDIP3 PRKDC RBM15 RPL7 SF3B4 SRRT SSB SUPT5H TARS2 TCERG1 TCP1 TMED9 TMOD1

Column: mmc3.xlsx-RPE_biological_process-Unnamed_882
Genes (34): ACTN1 ASH2L BGN CDC5L COL5A1 DAB2IP EMG1 EXOSC4 FHL2 FLNA FUBP3 FXR1 GSPT1 HPRT1 KHDRBS1 MAP1B PPP1R10 PRDX6 PRODH PRPF6 PTPN11 RAB11FIP1 RHOB RPL27 RPLP2 RPRD2 RPS16 RTCB S100A11 SCARB2 SLC35B2 TBL2 TMEM38A WTAP

Column: mmc3.xlsx-RPE_biological_process-Unnamed_883
Genes (35): ABCD3 ANXA1 ANXA3 AP1B1 ATP6V1C2 CNP CPSF6 EXOSC6 GTF3C5 HSP90AB1 JAM3 KRT5 MYH9 NOG NPM1 NUP43 NUP98 PLOD1 PPP2R1A PRKCD PRKCSH PTGES3 PTN PTPN11 RAP2B RPL31 RPTOR SEH1L SUGP2 SULF1 SYNGR1 TSFM UFL1 VPS54 WDR5

Column: mmc3.xlsx-RPE_biological_process-Unnamed_884
Genes (35): AP2A1 ASS1 CEND1 CKB DAGLB DDX3X DKC1 EPS15 EXOSC10 FBN1 GBP1 GFUS GLUL HNRNPA0 HNRNPA1 HSP90AA1 KRT1 LNPK MYG1 NR2C2 NUP62 OXCT1 PAK2 PC PHF5A PTN RAD23B RALB RBM4 SARS2 SDCBP SLC12A7 SNRPD2 SUPT6H TTC7A

Column: mmc3.xlsx-RPE_biological_process-Unnamed_885
Genes (34): CLSTN1 CNDP2 COL5A1 DVL3 EEF2 FOXK1 GOT1 GRPEL1 HIP1 HMGA1 HNRNPA1 HNRNPDL HSD17B2 ITGA6 KDM1A KIRREL1 KRT6B L2HGDH NIT2 PALM PLD1 PPIB PRMT5 PRPS1 RAB5A SARS2 SIN3A SLK SNRNP70 SUPT16H SYNE2 THBS1 TOLLIP TRA2A

Column: mmc3.xlsx-RPE_biological_process-Unnamed_886
Genes (34): ABCB6 ALDOA ASRGL1 ASS1 CLU CNN1 CREB1 DIPK2A DNAJC3 DPYSL2 FABP5 FIP1L1 FKBP3 FTL GMFB IGF1R ITGB4 KRT7 NAGK NDUFAF1 NUDT21 PRDX6 PSMA7 PTPMT1 RABL3 RBM15 RBM26 SPINT1 SPTAN1 SUN1 TGFB1I1 UBE2N XRCC6 YIF1B

Column: mmc3.xlsx-RPE_biological_process-Unnamed_887
Genes (35): ABCA2 ACTN4 ADAM10 ALDOA ATP6V1A CISD2 CPSF1 DNASE1L1 EIF5 EXOSC4 GNAS GPRC5B H1-5 HCFC1 HNRNPF MACROH2A2 MFGE8 MTHFD1L MVP NME1 NPEPPS NUP214 P3H3 PPM1G PPP1CA RAD21 RBM17 SET SPINT1 SUGT1 TPM1 TRIOBP UQCRC1 USP9X VDAC1

Column: mmc3.xlsx-RPE_biological_process-Unnamed_888
Genes (34): ARID1A BIN1 CCNA2 CISD2 CLCN2 CRK CTNNB1 DHCR24 EIF4A2 ERO1A FLNA FLRT3 GNAI1 HNRNPAB HNRNPLL MTHFD1 NAPRT NDUFA10 NUP43 NUP98 OPCML P2RX4 POLR2E PPP1R9B PREB PSMC5 QPRT SPTAN1 STXBP1 TFIP11 UNC13D UQCRC2 WDFY2 ZFYVE16

Column: mmc3.xlsx-RPE_biological_process-Unnamed_889
Genes (34): ACSF2 AHNAK2 ANGPTL4 APEX1 ARL3 ATP2B1 ATXN10 CCNA2 CDC5L CFL2 CLTC COL11A1 CPT1A CYP1B1 FBLN5 GALNT1 HNRNPA0 KDM3B KIF2A MAOB MYEF2 NDUFS6 NIBAN2 NUP93 PLD1 PSMD5 RFLNB SARNP SERPINB4 SULT1A1 TACC1 WTAP YWHAB YWHAZ

Column: mmc3.xlsx-RPE_biological_process-Unnamed_890
Genes (32): CCAR2 CUL1 DDX39B DPYSL3 DVL3 EGFR EPHB3 FUBP1 GBA2 GLO1 HBA1 HK1 HPRT1 HSP90AB1 LAMA5 LIPG NCAM1 NPC1 PABPN1 PLXND1 PPP1R9B PRDX2 SAR1B SEC62 SERPINB4 SLC35F6 STRAP TCIRG1 TFRC TSPAN6 VCL WDR5

Column: mmc3.xlsx-RPE_biological_process-Unnamed_891
Genes (32): AGPAT2 ALDH1A3 ALG9 APRT CCT2 CCT6A CPNE1 CUX1 DCAF1 EIF4A3 ELN GLYR1 HDAC1 KRT16 MACROH2A2 MDK NDUFB9 NUP133 POLR2A PPM1A PSMA7 PSME2 PSMF1 PSPC1 RBM14 RPL21 RPL6 RPS8 SRI TMED1 TRIM28 UBE2N

Column: mmc3.xlsx-RPE_biological_process-Unnamed_892
Genes (33): ABCA2 ANXA2 AP2A1 ASS1 ATP6AP2 BGN BSG CTBP2 DDX17 FN3KRP GLUD1 GPI GRWD1 GSS ITM2C MARK2 MSN NONO PCSK6 PGM1 PIK3C2A POLR2G PPIB SMARCA4 SNAP29 SRC SRRT STXBP1 TCP1 TMEM106B TUBB UBE2K USP9X

Column: mmc3.xlsx-RPE_biological_process-Unnamed_893
Genes (32): AP2B1 ATP6V1B2 BIN1 CAV1 CBX8 CRB2 CSPG4 CSTF1 CTNNB1 FUBP3 GATAD2A GNAS GNL3 GPX1 LTBP3 MAN2A1 MIF MYL9 MYO7A NEXN NIBAN2 NUDT21 PAFAH1B1 PDLIM4 PRPF6 PTGES3 SETD3 SMARCE1 SMU1 SPTAN1 TAP1 XRCC6

Column: mmc3.xlsx-RPE_biological_process-Unnamed_894
Genes (32): ACSL4 ANXA6 ANXA7 AP2A2 CTSZ EIF3B ERLIN2 FUS GLO1 GPRC5B H1-0 HNRNPD IK MAPK1 MPST MYEF2 NR2C2 PARVA PCNA PDCD4 PEF1 PPP2R1A PRPF40A PTPRF RFC5 SHMT1 SMARCA1 TIMP3 TM9SF4 TMED10 TXNL4A VPS13C

Column: mmc3.xlsx-RPE_biological_process-Unnamed_895
Genes (33): ADPRS AGRN AHCY ARID1B CDC5L CLIC4 CRK CST3 DEK DSG2 ERLIN1 FBN1 FOXK1 GPM6A HDAC1 HNRNPA2B1 HNRNPDL HSP90AA1 INSR NDUFA9 NFIC NUP210 P2RX4 PDXP PLIN2 PLXND1 PRKDC PTMA RAP2B RPL7 SAE1 SMPD4 UBE2Z

Column: mmc3.xlsx-RPE_biological_process-Unnamed_896
Genes (32): ACTL6A CLPTM1 CREB1 DCLK2 DLAT EPHB3 FBLN5 FDXR FN1 GCN1 GSTP1 GYG1 HAGH HMGCL HSP90AB1 KHDRBS1 MATR3 MTA2 MYH9 PALS1 PPP1CA PRNP PSMB6 RBM26 RHOF RPA1 SCAI STS STXBP1 SUPT6H TCP1 TFRC

Column: mmc3.xlsx-RPE_biological_process-Unnamed_897
Genes (32): AKAP8L ANGPTL4 ANK3 AP1M1 ASPH CPSF1 CPSF7 DDX46 DPM1 EPHB2 FUBP3 MAP4 MATN2 MTOR NIBAN2 NME1 OSTF1 PDCD4 PDGFRB PDS5B PGRMC1 POLDIP3 PRDM16 PRMT5 PTP4A3 SLC27A2 SLC35F6 SMCHD1 SRC ST13 SYT17 TWF2

Column: mmc3.xlsx-RPE_biological_process-Unnamed_898
Genes (32): ABCD1 ABR ADSS1 AGK ALKBH5 BASP1 CCT5 CRB2 CUX1 DSC2 DSP GSPT1 IDH1 ILF2 LOXL1 NFIX NXN PAK2 PFKM PGK1 PMPCA PPM1A PRDX2 RING1 RPL21 SF3B4 SHMT1 SRP14 SUPT16H TRA2B TUBB4B VPS4A

Column: mmc3.xlsx-RPE_biological_process-Unnamed_899
Genes (31): ACP1 ANK3 ANXA2 ARFGAP1 CTR9 DDB1 DIPK2A EPS15 EXOSC6 FAF2 HNRNPA1 HSPG2 MSN MTA1 NASP NDUFS1 PLA2G15 PYGL QDPR RAC3 RAP2B RHOBTB3 RNASE1 RPL37A RTN4 SEH1L SETD3 SLC17A5 SRC SRSF4 TSPAN3

Column: mmc3.xlsx-RPE_biological_process-Unnamed_900
Genes (32): ARFGEF2 ARID1A ATP2B2 ATP6V1D CTSH DCAF1 DCLK1 DDX3X FASN FASTKD5 GDPD5 GPX4 HLA-B IGF1R KHSRP LTBP2 MAGI2 PADI2 PAWR PDLIM7 PEF1 POLR2G PRDX6 QKI SHMT2 SLC2A13 SMPDL3B SUPT6H TJP1 TOLLIP U2SURP UBXN4

Column: mmc3.xlsx-RPE_biological_process-Unnamed_901
Genes (32): ADD3 ALG12 APEX1 CLU CRKL DLG3 GTF3C5 HMGA1 LTBP3 MAGI2 MFAP2 MFGE8 MYLK NIPBL NOG NOS1AP NUP43 PARK7 PI4KA PPP2CB PPT1 PRMT5 PRPS2 PTPRD RAB5A SGCD SIRPA SOSTDC1 SRSF3 TACC1 TMED2 VPS26B

Column: mmc3.xlsx-RPE_biological_process-Unnamed_902
Genes (32): ATP8A1 BASP1 CAV1 CCNA2 CD47 CEBPB CLIC4 COL4A1 CRKL ELOB EWSR1 FOXK1 GPD1L GSTP1 GTF3C4 HSP90AA1 HSPB8 HVCN1 IQGAP1 KRAS MYRIP NRP2 PABPN1 PAF1 RPLP2 SMARCA4 SNRPD2 SRSF4 SUCLG2 THRAP3 TLN1 UBAC2

Column: mmc3.xlsx-RPE_biological_process-Unnamed_903
Genes (32): ALCAM ALKBH5 ANXA6 COTL1 DIPK2A DVL3 EXOSC2 GJA1 GLYR1 GOLGA4 HNRNPA2B1 HNRNPF HNRNPL HNRNPR INSR KIAA1217 MYH10 NAT10 NME1 NUDT5 PARP1 PCYOX1L PLD1 PPM1B PSME2 RAB14 RBM10 SRR SUN1 TOP2B UQCRC2 YWHAQ

Column: mmc3.xlsx-RPE_biological_process-Unnamed_904
Genes (32): ABHD14B ACSL4 ACTL6A ARID1A ATP6V1G1 CACNA2D1 COL4A2 EFR3B EGFR EPHB2 FN1 GSS H1-10 HNRNPU ITM2C MLYCD MOG NIPBL NPC1 PAICS POLR1C PRPH PSMF1 RFC1 SF3A2 TGFB2 THRAP3 TWF2 UBE2L3 UBE2N YIF1B YWHAG

Column: mmc3.xlsx-RPE_biological_process-Unnamed_905
Genes (32): ABCA2 ABR AKAP12 ANXA1 BAIAP2 DDX3X DYNC1LI2 EIF4A3 GPD1L H1-5 HMGA1 HNRNPA2B1 IGF2BP2 IGF2R LPCAT1 MATR3 MAVS NENF NONO NUDT4 PPL PYGB RAB33B RING1 ROMO1 SET SGTA SLC12A2 SMARCE1 SRSF10 TACC1 WARS1

Column: mmc3.xlsx-RPE_biological_process-Unnamed_906
Genes (32): ASH2L CD9 CLIC4 CTNNB1 CTNND2 CTSZ DDAH1 DHCR7 ELAVL1 ERLIN2 FN1 GJA1 GLYR1 GSK3A HINT1 HK1 HSPG2 KDM1A LAMC1 NUCKS1 PFKL PPP2R1A RAB2A RPL6 SCRIB SPTAN1 TFAM TMED9 TOP1 UBA1 USP9X XRN2

Column: mmc3.xlsx-RPE_biological_process-Unnamed_907
Genes (32): ACTA2 AHCY CAVIN1 CDC73 EPHB3 FBLN5 HMGCL HNRNPM HNRNPU HSD17B4 ITM2C LAMB1 MAPK3 MRPS9 MTOR MYEF2 PADI2 PSME1 PTPN11 RAC3 RPL13 SF1 SNU13 SRR SSRP1 TAPT1 THY1 TIMM44 TMED4 TNFRSF14 WARS1 YWHAB

Column: mmc3.xlsx-RPE_biological_process-Unnamed_908
Genes (32): ABCA7 ALDH1A3 ALYREF ANK2 CAMK2D COL18A1 CSTF2 DDAH2 EPHB2 EXOSC8 FASN FBN1 FDPS GLUL MACF1 MTA2 NAMPT PGRMC1 PLXND1 PPP1R9A PSMB6 PTN RANBP2 RPL6 SAR1B SLC35F6 SMARCE1 SRSF1 TCOF1 TFIP11 TPR UCHL1

Column: mmc3.xlsx-RPE_biological_process-Unnamed_909
Genes (32): ACSL4 ADPRS CELSR2 CNN2 CPNE1 CTSH DCTN1 DDX41 DYNLRB1 EEF2 ELAVL1 FARSB FLRT3 HNRNPH1 HNRNPK ILF3 LPCAT1 MARK2 MYO1D NCBP1 NIBAN1 PALM PDLIM3 PLOD3 PRKCB PTP4A3 RPL21 SRSF7 TBCD TBL1XR1 TMOD1 XRCC5
